Paper: PMC6465763
Gene lists read by software from the paper's tables and supplementary files (Rummagene). Names were converted to human gene symbols, whatever the organism studied; row order is not kept.

Column: Data_Sheet_1.docx-0-Gene_name
Caption: identified 97 candidate DEGs (differentiated expression ≥10 folds, P < 0.05) from 948 genes (**Supplementary Table S1**)  Click here for additional data file
Genes (95): SULT2B1 PHLDA1 PLPP1 JPH1 CDCA3 TGM2 TRIM29 PLOD3 ADHFE1 NOVA1 TKT SEMA6D PDX1 ABCA8 SIM2 MET ENTREP1 MGMT S100B S100P ZNF256 KLF9 CHI3L1 CNR1 DNMT3A C2CD4A CPNE8 PDK4 ABI3BP AQP8 PLP1 SCARA5 TRIB3 TET1 ETV4 ABCB1 DNMT1 CA7 TACSTD2 PPM1H CLU SFRP1 SCNN1B RNF112 BEST4 MSLN RARB PAQR4 KIF14 SLC6A6 PKNOX2 SEMA3D MLH1 AHCY SLCO4A1 ADAMDEC1 KRT80 GAB3 FGL2 PTN ADH1A CDH3 FOXF2 RHPN1 GRIN2D TCF3 WFDC2 KIF20A SRPX RSPO2 KIF4A CA1 CDKN2A DNMT3B NECTIN4 SQLE HPRT1 FOXQ1 DUSP22 MAL TET2 P2RX1 ANLN CLDN1 ABLIM2 ATP6V1A CEMIP MT1M GPM6B TET3 ANPEP AZGP1 SOX9 MEX3A TSPAN11

Column: fonc-09-00252.nxml--Gene_name
Caption: 75 DEGs showed statistically significant associations with the overall survival time. As shown in **Table 2**  DEGs statistically significantly associated with the overall survival timeUNIVARIATE COX MODEL*CPNE8LOC646627DNMT3BCDKN2AATP6V1ASCARA5ANLNBEST4KLF9GRIN2DMULTIVARIATE COX MODEL*
Genes (9): SCARA5 ATP6V1A BEST4 DNMT3B CPNE8 GRIN2D ANLN CDKN2A KLF9
